Paper: PMC4226649
Source: Rummagene, which extracts columns of genes from supplementary tables. Genes are given as human symbols even where the study used another organism, and not in the table's order.

Column: v1.xml-TABLE_I-Gene; v1.xml-TABLE_III-Gene
Genes (5): MCAM, MUC12, MUC13, MUC17, MUC19
